Paper: PMC6854708 (part 10 of 17)
Source: Rummagene, which extracts columns of genes from supplementary tables. Genes are given as human symbols even where the study used another organism, and not in the table's order.

Column: 12920_2019_586_MOESM8_ESM.xlsx-gene_by_patient-Unnamed_703
Caption: different sizes of differentially expressed genes for different patients (Fig. 4a and Additional file **8**)  Additional file 8: Table S7. IDASeq analysis
Genes (7): MAPK10, HSD17B10, CTDSPL, CIART, DNALI1, MAPK11, EPHA10

Column: 12920_2019_586_MOESM8_ESM.xlsx-gene_by_patient-Unnamed_704
Caption: different sizes of differentially expressed genes for different patients (Fig. 4a and Additional file **8**)  Additional file 8: Table S7. IDASeq analysis
Genes (7): PRICKLE2, COA6, SNAP25, RUFY3, PLCXD3, PLEKHF1, FCER1A

Column: 12920_2019_586_MOESM8_ESM.xlsx-gene_by_patient-Unnamed_705
Caption: different sizes of differentially expressed genes for different patients (Fig. 4a and Additional file **8**)  Additional file 8: Table S7. IDASeq analysis
Genes (7): ARL4C, ARSL, SPINK5, SYNJ2, S1PR3, DHFR, MEAF6

Column: 12920_2019_586_MOESM8_ESM.xlsx-gene_by_patient-Unnamed_706
Caption: different sizes of differentially expressed genes for different patients (Fig. 4a and Additional file **8**)  Additional file 8: Table S7. IDASeq analysis
Genes (7): PTMS, TMC6, AZGP1, TRIM36, SATB1, SLC22A1, SLC25A29

Column: 12920_2019_586_MOESM8_ESM.xlsx-gene_by_patient-Unnamed_707
Caption: different sizes of differentially expressed genes for different patients (Fig. 4a and Additional file **8**)  Additional file 8: Table S7. IDASeq analysis
Genes (7): ABCB10, ASAP1, FAM221A, JCHAIN, KLHL3, HSPA6, COL19A1

Column: 12920_2019_586_MOESM8_ESM.xlsx-gene_by_patient-Unnamed_708
Caption: different sizes of differentially expressed genes for different patients (Fig. 4a and Additional file **8**)  Additional file 8: Table S7. IDASeq analysis
Genes (7): SPTLC1, TES, SNX3, SEMA3G, POGLUT3, LHFPL6, GBP4

Column: 12920_2019_586_MOESM8_ESM.xlsx-gene_by_patient-Unnamed_709
Caption: different sizes of differentially expressed genes for different patients (Fig. 4a and Additional file **8**)  Additional file 8: Table S7. IDASeq analysis
Genes (7): PGM2, SLC6A7, NIBAN1, TPST1, DNAH17, MYOM1, SCN8A

Column: 12920_2019_586_MOESM8_ESM.xlsx-gene_by_patient-Unnamed_710
Caption: different sizes of differentially expressed genes for different patients (Fig. 4a and Additional file **8**)  Additional file 8: Table S7. IDASeq analysis
Genes (6): NAB2, GMFG, SMARCD3, NUPR1, UNC93A, TRIM40

Column: 12920_2019_586_MOESM8_ESM.xlsx-gene_by_patient-Unnamed_711
Caption: different sizes of differentially expressed genes for different patients (Fig. 4a and Additional file **8**)  Additional file 8: Table S7. IDASeq analysis
Genes (7): CEBPA, PEG10, BARD1, C21orf91, SLC9A1, FAM78A, KAT14

Column: 12920_2019_586_MOESM8_ESM.xlsx-gene_by_patient-Unnamed_712
Caption: different sizes of differentially expressed genes for different patients (Fig. 4a and Additional file **8**)  Additional file 8: Table S7. IDASeq analysis
Genes (7): CXCL2, SH3TC1, ING1, RSAD1, PPARA, DENND3, FMO2

Column: 12920_2019_586_MOESM8_ESM.xlsx-gene_by_patient-Unnamed_713
Caption: different sizes of differentially expressed genes for different patients (Fig. 4a and Additional file **8**)  Additional file 8: Table S7. IDASeq analysis
Genes (7): KIAA0232, ARPC5L, RARB, MUCL3, PFKFB3, SLC22A5, SLC7A10

Column: 12920_2019_586_MOESM8_ESM.xlsx-gene_by_patient-Unnamed_714
Caption: different sizes of differentially expressed genes for different patients (Fig. 4a and Additional file **8**)  Additional file 8: Table S7. IDASeq analysis
Genes (7): OXTR, CDC50B, FLAD1, FNDC4, PITX1, LGALS3, ELFN2

Column: 12920_2019_586_MOESM8_ESM.xlsx-gene_by_patient-Unnamed_715
Caption: different sizes of differentially expressed genes for different patients (Fig. 4a and Additional file **8**)  Additional file 8: Table S7. IDASeq analysis
Genes (7): S100A11, MYO15B, PRG4, CCRL2, FOXQ1, PCDHGB7, SLC2A5

Column: 12920_2019_586_MOESM8_ESM.xlsx-gene_by_patient-Unnamed_716
Caption: different sizes of differentially expressed genes for different patients (Fig. 4a and Additional file **8**)  Additional file 8: Table S7. IDASeq analysis
Genes (7): MRAP2, CCDC150, KANSL1L, GCAT, PLA2G12B, HLA-DRB1, C16orf54

Column: 12920_2019_586_MOESM8_ESM.xlsx-gene_by_patient-Unnamed_717
Caption: different sizes of differentially expressed genes for different patients (Fig. 4a and Additional file **8**)  Additional file 8: Table S7. IDASeq analysis
Genes (7): GGA2, PRR15, MPP2, SIRT2, SRFBP1, DNAJC6, PRKCQ

Column: 12920_2019_586_MOESM8_ESM.xlsx-gene_by_patient-Unnamed_718
Caption: different sizes of differentially expressed genes for different patients (Fig. 4a and Additional file **8**)  Additional file 8: Table S7. IDASeq analysis
Genes (7): PCDHGC4, CTSL, ARHGEF26, UROC1, RIMS2, CRIP2, INHBA

Column: 12920_2019_586_MOESM8_ESM.xlsx-gene_by_patient-Unnamed_719
Caption: different sizes of differentially expressed genes for different patients (Fig. 4a and Additional file **8**)  Additional file 8: Table S7. IDASeq analysis
Genes (6): EVI2A, ARHGAP31, HTRA1, SMIM19, PNMA1, FAN1

Column: 12920_2019_586_MOESM8_ESM.xlsx-gene_by_patient-Unnamed_720
Caption: different sizes of differentially expressed genes for different patients (Fig. 4a and Additional file **8**)  Additional file 8: Table S7. IDASeq analysis
Genes (6): HMGB3, CYP17A1, CLN5, PGM5, CD82, NR2C1

Column: 12920_2019_586_MOESM8_ESM.xlsx-gene_by_patient-Unnamed_721
Caption: different sizes of differentially expressed genes for different patients (Fig. 4a and Additional file **8**)  Additional file 8: Table S7. IDASeq analysis
Genes (6): ARK2C, REEP1, VPS37A, PADI3, ADAM8, RAB31

Column: 12920_2019_586_MOESM8_ESM.xlsx-gene_by_patient-Unnamed_722
Caption: different sizes of differentially expressed genes for different patients (Fig. 4a and Additional file **8**)  Additional file 8: Table S7. IDASeq analysis
Genes (7): TPM4, DEFB132, PHYH, CSF2RB, PRAM1, STEAP3, MECOM

Column: 12920_2019_586_MOESM8_ESM.xlsx-gene_by_patient-Unnamed_723
Caption: different sizes of differentially expressed genes for different patients (Fig. 4a and Additional file **8**)  Additional file 8: Table S7. IDASeq analysis
Genes (7): XKR8, RNF149, VEGFA, SLCO1A2, NIPA1, CDKN1A, TMSB4X

Column: 12920_2019_586_MOESM8_ESM.xlsx-gene_by_patient-Unnamed_724
Caption: different sizes of differentially expressed genes for different patients (Fig. 4a and Additional file **8**)  Additional file 8: Table S7. IDASeq analysis
Genes (7): UBALD2, PLEKHG2, C1orf226, IGFBPL1, TAF7, SEMA5A, MBOAT7

Column: 12920_2019_586_MOESM8_ESM.xlsx-gene_by_patient-Unnamed_725
Caption: different sizes of differentially expressed genes for different patients (Fig. 4a and Additional file **8**)  Additional file 8: Table S7. IDASeq analysis
Genes (7): ITPKA, SYBU, CANT1, DEPTOR, VTN, HACD4, TRDMT1

Column: 12920_2019_586_MOESM8_ESM.xlsx-gene_by_patient-Unnamed_726
Caption: different sizes of differentially expressed genes for different patients (Fig. 4a and Additional file **8**)  Additional file 8: Table S7. IDASeq analysis
Genes (7): PHPT1, DELE1, APOL2, ABCB5, CLEC4G, CNN1, ABCA5

Column: 12920_2019_586_MOESM8_ESM.xlsx-gene_by_patient-Unnamed_727
Caption: different sizes of differentially expressed genes for different patients (Fig. 4a and Additional file **8**)  Additional file 8: Table S7. IDASeq analysis
Genes (7): KDM4B, NRDE2, ABCA8, IPO5, ARHGAP10, FLT4, MCCC1

Column: 12920_2019_586_MOESM8_ESM.xlsx-gene_by_patient-Unnamed_728
Caption: different sizes of differentially expressed genes for different patients (Fig. 4a and Additional file **8**)  Additional file 8: Table S7. IDASeq analysis
Genes (7): PFKFB3, RFX5, GIT1, MCU, NDUFA2, ABI2, TMEM150B

Column: 12920_2019_586_MOESM8_ESM.xlsx-gene_by_patient-Unnamed_729
Caption: different sizes of differentially expressed genes for different patients (Fig. 4a and Additional file **8**)  Additional file 8: Table S7. IDASeq analysis
Genes (7): DAP, DIRAS2, ELN, PLEKHH1, CRACD, CLYBL, HLA-DQA1

Column: 12920_2019_586_MOESM8_ESM.xlsx-gene_by_patient-Unnamed_730
Caption: different sizes of differentially expressed genes for different patients (Fig. 4a and Additional file **8**)  Additional file 8: Table S7. IDASeq analysis
Genes (7): APOA5, PRSS21, ULK4, LYSMD3, UBAP2, CD200R1L, GPD1

Column: 12920_2019_586_MOESM8_ESM.xlsx-gene_by_patient-Unnamed_731
Caption: different sizes of differentially expressed genes for different patients (Fig. 4a and Additional file **8**)  Additional file 8: Table S7. IDASeq analysis
Genes (6): MED29, LZTS3, COL18A1, IFI6, UBASH3B, FYB1

Column: 12920_2019_586_MOESM8_ESM.xlsx-gene_by_patient-Unnamed_732
Caption: different sizes of differentially expressed genes for different patients (Fig. 4a and Additional file **8**)  Additional file 8: Table S7. IDASeq analysis
Genes (6): CAMK1, TBC1D10C, GCNT4, IGSF1, SCML2, PLEKHA2

Column: 12920_2019_586_MOESM8_ESM.xlsx-gene_by_patient-Unnamed_733
Caption: different sizes of differentially expressed genes for different patients (Fig. 4a and Additional file **8**)  Additional file 8: Table S7. IDASeq analysis
Genes (7): IHH, CTSC, ICA1, CFAP221, LURAP1L, KRCC1, CRIP3

Column: 12920_2019_586_MOESM8_ESM.xlsx-gene_by_patient-Unnamed_734
Caption: different sizes of differentially expressed genes for different patients (Fig. 4a and Additional file **8**)  Additional file 8: Table S7. IDASeq analysis
Genes (7): KCNE1, SLC13A3, TRIM68, APBB3, AGFG2, PDE4A, CLCN2

Column: 12920_2019_586_MOESM8_ESM.xlsx-gene_by_patient-Unnamed_735
Caption: different sizes of differentially expressed genes for different patients (Fig. 4a and Additional file **8**)  Additional file 8: Table S7. IDASeq analysis
Genes (7): MLXIPL, RUNX3, ATPSCKMT, ATG16L2, CSMD2, TP53BP2, RASSF7

Column: 12920_2019_586_MOESM8_ESM.xlsx-gene_by_patient-Unnamed_736
Caption: different sizes of differentially expressed genes for different patients (Fig. 4a and Additional file **8**)  Additional file 8: Table S7. IDASeq analysis
Genes (7): CTSK, BCL11A, DOP1A, SCGN, EHF, IL7, PALD1

Column: 12920_2019_586_MOESM8_ESM.xlsx-gene_by_patient-Unnamed_737
Caption: different sizes of differentially expressed genes for different patients (Fig. 4a and Additional file **8**)  Additional file 8: Table S7. IDASeq analysis
Genes (7): GBP5, FILIP1, CAMK1D, OBI1, SP140, TFIP11, FOXO4

Column: 12920_2019_586_MOESM8_ESM.xlsx-gene_by_patient-Unnamed_738
Caption: different sizes of differentially expressed genes for different patients (Fig. 4a and Additional file **8**)  Additional file 8: Table S7. IDASeq analysis
Genes (7): DGCR6, ZNF367, EGR3, TMEM119, DDAH1, BATF, ADGRL3

Column: 12920_2019_586_MOESM8_ESM.xlsx-gene_by_patient-Unnamed_739
Caption: different sizes of differentially expressed genes for different patients (Fig. 4a and Additional file **8**)  Additional file 8: Table S7. IDASeq analysis
Genes (7): CR1, MTFR1, FNDC1, DLEU7, LYPLA1, CYP2C8, ST6GAL1

Column: 12920_2019_586_MOESM8_ESM.xlsx-gene_by_patient-Unnamed_740
Caption: different sizes of differentially expressed genes for different patients (Fig. 4a and Additional file **8**)  Additional file 8: Table S7. IDASeq analysis
Genes (7): DDX59, SLCO4A1, ALDH18A1, PHAX, IGF1R, MMAB, PSMD5

Column: 12920_2019_586_MOESM8_ESM.xlsx-gene_by_patient-Unnamed_741
Caption: different sizes of differentially expressed genes for different patients (Fig. 4a and Additional file **8**)  Additional file 8: Table S7. IDASeq analysis
Genes (7): CCDC57, ZNF462, SLC19A2, EXOC1, NSRP1, PANX2, UBE3A

Column: 12920_2019_586_MOESM8_ESM.xlsx-gene_by_patient-Unnamed_742
Caption: different sizes of differentially expressed genes for different patients (Fig. 4a and Additional file **8**)  Additional file 8: Table S7. IDASeq analysis
Genes (6): GAL3ST4, TUBGCP3, MAP7, CD3G, CPPED1, PRSS33

Column: 12920_2019_586_MOESM8_ESM.xlsx-gene_by_patient-Unnamed_743
Caption: different sizes of differentially expressed genes for different patients (Fig. 4a and Additional file **8**)  Additional file 8: Table S7. IDASeq analysis
Genes (7): RNF185, ARHGAP28, ARRDC4, SMURF2, CTSB, ZBTB16, CYFIP2

Column: 12920_2019_586_MOESM8_ESM.xlsx-gene_by_patient-Unnamed_744
Caption: different sizes of differentially expressed genes for different patients (Fig. 4a and Additional file **8**)  Additional file 8: Table S7. IDASeq analysis
Genes (6): MED12L, TLR3, MTMR11, INSC, SORCS2, DTYMK

Column: 12920_2019_586_MOESM8_ESM.xlsx-gene_by_patient-Unnamed_745
Caption: different sizes of differentially expressed genes for different patients (Fig. 4a and Additional file **8**)  Additional file 8: Table S7. IDASeq analysis
Genes (6): SMYD3, ATG2A, ZNF331, LSR, ITGA8, PLPP1

Column: 12920_2019_586_MOESM8_ESM.xlsx-gene_by_patient-Unnamed_746
Caption: different sizes of differentially expressed genes for different patients (Fig. 4a and Additional file **8**)  Additional file 8: Table S7. IDASeq analysis
Genes (7): FCER1A, BMPR1B, PPARA, GCNT4, LRRIQ3, S100A9, FPR3

Column: 12920_2019_586_MOESM8_ESM.xlsx-gene_by_patient-Unnamed_747
Caption: different sizes of differentially expressed genes for different patients (Fig. 4a and Additional file **8**)  Additional file 8: Table S7. IDASeq analysis
Genes (7): TMEM94, JTB, PIBF1, JCHAIN, IFTAP, MMADHC, CCN4

Column: 12920_2019_586_MOESM8_ESM.xlsx-gene_by_patient-Unnamed_748
Caption: different sizes of differentially expressed genes for different patients (Fig. 4a and Additional file **8**)  Additional file 8: Table S7. IDASeq analysis
Genes (7): LPL, ITIH1, OLFML1, TNFRSF11B, GPR183, KCTD17, MID2

Column: 12920_2019_586_MOESM8_ESM.xlsx-gene_by_patient-Unnamed_749
Caption: different sizes of differentially expressed genes for different patients (Fig. 4a and Additional file **8**)  Additional file 8: Table S7. IDASeq analysis
Genes (7): SFN, CLUH, LPXN, DUSP6, RPSA, ARB2A, ANKRD35

Column: 12920_2019_586_MOESM8_ESM.xlsx-gene_by_patient-Unnamed_750
Caption: different sizes of differentially expressed genes for different patients (Fig. 4a and Additional file **8**)  Additional file 8: Table S7. IDASeq analysis
Genes (7): UNC13D, TMEM100, PNPO, TSC1, ENO2, SQLE, TGDS

Column: 12920_2019_586_MOESM8_ESM.xlsx-gene_by_patient-Unnamed_751
Caption: different sizes of differentially expressed genes for different patients (Fig. 4a and Additional file **8**)  Additional file 8: Table S7. IDASeq analysis
Genes (6): CD163, SKA3, DIS3, CITED2, UPB1, NECAB3

Column: 12920_2019_586_MOESM8_ESM.xlsx-gene_by_patient-Unnamed_752
Caption: different sizes of differentially expressed genes for different patients (Fig. 4a and Additional file **8**)  Additional file 8: Table S7. IDASeq analysis
Genes (7): FOS, B4GALT3, NELL2, ADA, PEX19, IFT70B, SNAI2

Column: 12920_2019_586_MOESM8_ESM.xlsx-gene_by_patient-Unnamed_753
Caption: different sizes of differentially expressed genes for different patients (Fig. 4a and Additional file **8**)  Additional file 8: Table S7. IDASeq analysis
Genes (7): GADD45A, FKBP10, RAD50, TM6SF1, SLAIN1, NRG1, BPNT2

Column: 12920_2019_586_MOESM8_ESM.xlsx-gene_by_patient-Unnamed_754
Caption: different sizes of differentially expressed genes for different patients (Fig. 4a and Additional file **8**)  Additional file 8: Table S7. IDASeq analysis
Genes (7): SNCA, PXMP4, PKDCC, NTRK2, CRIPTO, IL1R1, ACKR2

Column: 12920_2019_586_MOESM8_ESM.xlsx-gene_by_patient-Unnamed_755
Caption: different sizes of differentially expressed genes for different patients (Fig. 4a and Additional file **8**)  Additional file 8: Table S7. IDASeq analysis
Genes (7): TMEM47, RRAGC, CYP4A11, SFMBT2, ST8SIA4, BEST1, ZNF224

Column: 12920_2019_586_MOESM8_ESM.xlsx-gene_by_patient-Unnamed_756
Caption: different sizes of differentially expressed genes for different patients (Fig. 4a and Additional file **8**)  Additional file 8: Table S7. IDASeq analysis
Genes (7): PRDM1, LRRC37A3, TMEM65, DENND1A, CYBB, PID1, MAGEA12

Column: 12920_2019_586_MOESM8_ESM.xlsx-gene_by_patient-Unnamed_757
Caption: different sizes of differentially expressed genes for different patients (Fig. 4a and Additional file **8**)  Additional file 8: Table S7. IDASeq analysis
Genes (7): KBTBD11, HYAL1, MTARC2, TMEM44, SNX27, HDX, FXYD5

Column: 12920_2019_586_MOESM8_ESM.xlsx-gene_by_patient-Unnamed_758
Caption: different sizes of differentially expressed genes for different patients (Fig. 4a and Additional file **8**)  Additional file 8: Table S7. IDASeq analysis
Genes (6): ASPG, HDDC2, LGSN, DLL4, AMPD3, MDH2

Column: 12920_2019_586_MOESM8_ESM.xlsx-gene_by_patient-Unnamed_759
Caption: different sizes of differentially expressed genes for different patients (Fig. 4a and Additional file **8**)  Additional file 8: Table S7. IDASeq analysis
Genes (7): RIC8B, PLXDC2, ATP7B, IKZF2, TMEM51, CCDC88B, PARP4

Column: 12920_2019_586_MOESM8_ESM.xlsx-gene_by_patient-Unnamed_760
Caption: different sizes of differentially expressed genes for different patients (Fig. 4a and Additional file **8**)  Additional file 8: Table S7. IDASeq analysis
Genes (7): SLC30A1, STEAP2, UGP2, ST6GALNAC2, CLCNKA, IER3, TRIP10

Column: 12920_2019_586_MOESM8_ESM.xlsx-gene_by_patient-Unnamed_761
Caption: different sizes of differentially expressed genes for different patients (Fig. 4a and Additional file **8**)  Additional file 8: Table S7. IDASeq analysis
Genes (7): IRF2BP1, AACS, STRADA, KCND2, LRRC20, MOXD1, SORD

Column: 12920_2019_586_MOESM8_ESM.xlsx-gene_by_patient-Unnamed_762
Caption: different sizes of differentially expressed genes for different patients (Fig. 4a and Additional file **8**)  Additional file 8: Table S7. IDASeq analysis
Genes (7): RNPEP, VPS35L, H3C4, PEX2, MAP7D3, PRR11, PHKA2

Column: 12920_2019_586_MOESM8_ESM.xlsx-gene_by_patient-Unnamed_763
Caption: different sizes of differentially expressed genes for different patients (Fig. 4a and Additional file **8**)  Additional file 8: Table S7. IDASeq analysis
Genes (7): CHRNA5, EFR3A, LYPLA1, DQX1, RCAN1, PEG3, GPR161

Column: 12920_2019_586_MOESM8_ESM.xlsx-gene_by_patient-Unnamed_764
Caption: different sizes of differentially expressed genes for different patients (Fig. 4a and Additional file **8**)  Additional file 8: Table S7. IDASeq analysis
Genes (7): EYA1, IRF8, NRCAM, FBXO6, MMP3, PCDHGA7, MPZL3

Column: 12920_2019_586_MOESM8_ESM.xlsx-gene_by_patient-Unnamed_765
Caption: different sizes of differentially expressed genes for different patients (Fig. 4a and Additional file **8**)  Additional file 8: Table S7. IDASeq analysis
Genes (6): FCGR2B, UGT2B4, SLC1A5, ANKRD18B, HBEGF, GATB

Column: 12920_2019_586_MOESM8_ESM.xlsx-gene_by_patient-Unnamed_766
Caption: different sizes of differentially expressed genes for different patients (Fig. 4a and Additional file **8**)  Additional file 8: Table S7. IDASeq analysis
Genes (7): ANKH, LRRC75A, PRKD1, KRT86, MYOF, TACC3, BRINP3

Column: 12920_2019_586_MOESM8_ESM.xlsx-gene_by_patient-Unnamed_767
Caption: different sizes of differentially expressed genes for different patients (Fig. 4a and Additional file **8**)  Additional file 8: Table S7. IDASeq analysis
Genes (7): HOXA13, ARHGEF38, MOGAT3, TRPS1, UGGT2, EMC7, ZNF525

Column: 12920_2019_586_MOESM8_ESM.xlsx-gene_by_patient-Unnamed_768
Caption: different sizes of differentially expressed genes for different patients (Fig. 4a and Additional file **8**)  Additional file 8: Table S7. IDASeq analysis
Genes (7): NKAIN2, TNFSF9, CSNK1G3, RGL1, TNFAIP8, OSCAR, LSP1

Column: 12920_2019_586_MOESM8_ESM.xlsx-gene_by_patient-Unnamed_769
Caption: different sizes of differentially expressed genes for different patients (Fig. 4a and Additional file **8**)  Additional file 8: Table S7. IDASeq analysis
Genes (7): ACY3, CNIH4, AREG, POU2AF1, DCHS2, C2orf72, ADAMTS2

Column: 12920_2019_586_MOESM8_ESM.xlsx-gene_by_patient-Unnamed_770
Caption: different sizes of differentially expressed genes for different patients (Fig. 4a and Additional file **8**)  Additional file 8: Table S7. IDASeq analysis
Genes (7): NCAPD2, MLLT3, TM7SF2, CD1E, IQCE, KIAA0513, OTUD7A

Column: 12920_2019_586_MOESM8_ESM.xlsx-gene_by_patient-Unnamed_771
Caption: different sizes of differentially expressed genes for different patients (Fig. 4a and Additional file **8**)  Additional file 8: Table S7. IDASeq analysis
Genes (7): SLC5A11, NINJ1, TCEA2, AMIGO2, SLC26A1, FAM117B, ARAP3

Column: 12920_2019_586_MOESM8_ESM.xlsx-gene_by_patient-Unnamed_772
Caption: different sizes of differentially expressed genes for different patients (Fig. 4a and Additional file **8**)  Additional file 8: Table S7. IDASeq analysis
Genes (7): TP53INP1, ANO10, SEMA4G, CT55, SLC22A25, TFR2, MT1H

Column: 12920_2019_586_MOESM8_ESM.xlsx-gene_by_patient-Unnamed_773
Caption: different sizes of differentially expressed genes for different patients (Fig. 4a and Additional file **8**)  Additional file 8: Table S7. IDASeq analysis
Genes (7): CNOT11, ZRANB3, BEX2, FRZB, RAB29, TRIM47, GP2

Column: 12920_2019_586_MOESM8_ESM.xlsx-gene_by_patient-Unnamed_774
Caption: different sizes of differentially expressed genes for different patients (Fig. 4a and Additional file **8**)  Additional file 8: Table S7. IDASeq analysis
Genes (7): ACSS2, GPR158, SRC, SPTLC3, CNTN5, MSANTD3, SCD5

Column: 12920_2019_586_MOESM8_ESM.xlsx-gene_by_patient-Unnamed_775
Caption: different sizes of differentially expressed genes for different patients (Fig. 4a and Additional file **8**)  Additional file 8: Table S7. IDASeq analysis
Genes (7): RAI14, MVD, FYN, MAP7D3, CHSY1, SYNE4, PPP1R14D

Column: 12920_2019_586_MOESM8_ESM.xlsx-gene_by_patient-Unnamed_776
Caption: different sizes of differentially expressed genes for different patients (Fig. 4a and Additional file **8**)  Additional file 8: Table S7. IDASeq analysis
Genes (7): H4C8, CFAP96, BKGD, HSPA9, NRARP, TIE1, EGFR

Column: 12920_2019_586_MOESM8_ESM.xlsx-gene_by_patient-Unnamed_777
Caption: different sizes of differentially expressed genes for different patients (Fig. 4a and Additional file **8**)  Additional file 8: Table S7. IDASeq analysis
Genes (6): NEB, TLE3, DOCK1, GALNT12, SULF2, CSTA

Column: 12920_2019_586_MOESM8_ESM.xlsx-gene_by_patient-Unnamed_778
Caption: different sizes of differentially expressed genes for different patients (Fig. 4a and Additional file **8**)  Additional file 8: Table S7. IDASeq analysis
Genes (7): FOSL2, HLTF, RIT1, ZNF311, RAB20, CACNA1H, TMEM145

Column: 12920_2019_586_MOESM8_ESM.xlsx-gene_by_patient-Unnamed_779
Caption: different sizes of differentially expressed genes for different patients (Fig. 4a and Additional file **8**)  Additional file 8: Table S7. IDASeq analysis
Genes (7): SEMA6D, KIF3C, INPP1, ENC1, QDPR, PREX2, PMM2

Column: 12920_2019_586_MOESM8_ESM.xlsx-gene_by_patient-Unnamed_780
Caption: different sizes of differentially expressed genes for different patients (Fig. 4a and Additional file **8**)  Additional file 8: Table S7. IDASeq analysis
Genes (7): CRACD, CDK18, CTLA4, CES4A, WDR5, IRS2, PPP1R12B

Column: 12920_2019_586_MOESM8_ESM.xlsx-gene_by_patient-Unnamed_781
Caption: different sizes of differentially expressed genes for different patients (Fig. 4a and Additional file **8**)  Additional file 8: Table S7. IDASeq analysis
Genes (6): P2RX7, RPF2, TFF3, RAB15, OTULIN, MAP4K5

Column: 12920_2019_586_MOESM8_ESM.xlsx-gene_by_patient-Unnamed_782
Caption: different sizes of differentially expressed genes for different patients (Fig. 4a and Additional file **8**)  Additional file 8: Table S7. IDASeq analysis
Genes (7): XTBD1, COL27A1, GCLM, ZCCHC14, LAX1, EFHC1, PODXL2

Column: 12920_2019_586_MOESM8_ESM.xlsx-gene_by_patient-Unnamed_783
Caption: different sizes of differentially expressed genes for different patients (Fig. 4a and Additional file **8**)  Additional file 8: Table S7. IDASeq analysis
Genes (6): GRB2, PDGFA, CCR6, KANK4, HAGH, MEX3B

Column: 12920_2019_586_MOESM8_ESM.xlsx-gene_by_patient-Unnamed_784
Caption: different sizes of differentially expressed genes for different patients (Fig. 4a and Additional file **8**)  Additional file 8: Table S7. IDASeq analysis
Genes (6): DLC1, PGAP4, BHMT, TTPAL, CKAP2, PCCB

Column: 12920_2019_586_MOESM8_ESM.xlsx-gene_by_patient-Unnamed_785
Caption: different sizes of differentially expressed genes for different patients (Fig. 4a and Additional file **8**)  Additional file 8: Table S7. IDASeq analysis
Genes (7): KIAA0753, PBXIP1, MS4A7, SH3BP2, AGXT2, SLC25A29, ZNF586

Column: 12920_2019_586_MOESM8_ESM.xlsx-gene_by_patient-Unnamed_786
Caption: different sizes of differentially expressed genes for different patients (Fig. 4a and Additional file **8**)  Additional file 8: Table S7. IDASeq analysis
Genes (7): AGGF1, DEPP1, IKZF2, VIM, CWC27, STK38L, SC5D

Column: 12920_2019_586_MOESM8_ESM.xlsx-gene_by_patient-Unnamed_787
Caption: different sizes of differentially expressed genes for different patients (Fig. 4a and Additional file **8**)  Additional file 8: Table S7. IDASeq analysis
Genes (7): ZNF267, SMOC1, NR2F1, USP37, FGF2, FBXO27, GLIPR2

Column: 12920_2019_586_MOESM8_ESM.xlsx-gene_by_patient-Unnamed_788
Caption: different sizes of differentially expressed genes for different patients (Fig. 4a and Additional file **8**)  Additional file 8: Table S7. IDASeq analysis
Genes (7): MGLL, ZNF746, NDEL1, RSPO3, CDC42BPG, A2M, CDH16

Column: 12920_2019_586_MOESM8_ESM.xlsx-gene_by_patient-Unnamed_789
Caption: different sizes of differentially expressed genes for different patients (Fig. 4a and Additional file **8**)  Additional file 8: Table S7. IDASeq analysis
Genes (7): BTBD19, NALCN, RAB20, UBE2Q1, CD55, TGFB1, RPUSD2

Column: 12920_2019_586_MOESM8_ESM.xlsx-gene_by_patient-Unnamed_790
Caption: different sizes of differentially expressed genes for different patients (Fig. 4a and Additional file **8**)  Additional file 8: Table S7. IDASeq analysis
Genes (7): FGD2, ANGPT1, NDFIP2, PRKCB, TP53I11, ALDOB, GK

Column: 12920_2019_586_MOESM8_ESM.xlsx-gene_by_patient-Unnamed_791
Caption: different sizes of differentially expressed genes for different patients (Fig. 4a and Additional file **8**)  Additional file 8: Table S7. IDASeq analysis
Genes (6): ARHGEF16, APBB2, DIPK1C, LY75, ELAPOR1, AKR1B1

Column: 12920_2019_586_MOESM8_ESM.xlsx-gene_by_patient-Unnamed_792
Caption: different sizes of differentially expressed genes for different patients (Fig. 4a and Additional file **8**)  Additional file 8: Table S7. IDASeq analysis
Genes (7): KCNJ4, MAFG, CTH, FILIP1, ADAMTS18, ATP5PF, JARID2

Column: 12920_2019_586_MOESM8_ESM.xlsx-gene_by_patient-Unnamed_793
Caption: different sizes of differentially expressed genes for different patients (Fig. 4a and Additional file **8**)  Additional file 8: Table S7. IDASeq analysis
Genes (7): FLNA, PLEK, EPOR, AKT3, DOLPP1, ACOT1, ENAH

Column: 12920_2019_586_MOESM8_ESM.xlsx-gene_by_patient-Unnamed_794
Caption: different sizes of differentially expressed genes for different patients (Fig. 4a and Additional file **8**)  Additional file 8: Table S7. IDASeq analysis
Genes (7): POU2AF1, SYCP2, TBL1Y, MMP13, UROC1, BACE2, H2BC11

Column: 12920_2019_586_MOESM8_ESM.xlsx-gene_by_patient-Unnamed_795
Caption: different sizes of differentially expressed genes for different patients (Fig. 4a and Additional file **8**)  Additional file 8: Table S7. IDASeq analysis
Genes (6): FGFR2, C5orf15, BNIP3L, PIGR, SHISA2, LIMA1

Column: 12920_2019_586_MOESM8_ESM.xlsx-gene_by_patient-Unnamed_796
Caption: different sizes of differentially expressed genes for different patients (Fig. 4a and Additional file **8**)  Additional file 8: Table S7. IDASeq analysis
Genes (7): LRRC8C, CCL21, TP53I3, FOXA3, DNAAF11, GTPBP1, CD99L2
